Source: Rummagene, which extracts columns of genes from supplementary tables. Genes are given as human symbols even where the study used another organism, and not in the table's order.

Genes (2391): AACS, AADAT, ABAT, ABCA2, ABCA5, ABCB10, ABCB7, ABCB8, ABCC2, ABCC3, ABCC4, ABCD3, ABT1, ACAA1, ACACA, ACAD10, ACADM, ACAP3, ACER3, ACIN1, ACLY, ACO2, ACP2, ACSL1, ACSL3, ACSL5, ACSM5, ACSS2, ACTB, ACTG2, ACTN4, ACTR10, ACTR1B, ADA, ADAM10, ADAM12, ADAM23, ADAM32, ADAM9, ADAMTS1, ADAMTS2, ADAMTS5, ADAMTS7, ADAMTSL3, ADCK2, ADD1, ADD3, ADGRA3, ADGRB1, ADGRB2, ADGRL3, ADIRF, ADNP2, ADORA1, ADPGK, AFG3L2, AGAP3, AGL, AGRN, AGTRAP, AHCY, AHCYL1, AHDC1, AHNAK2, AK2, AK3, AK4, AKAP1, AKAP11, AKR1B1, AKR1B15, AKR1C1, AKR1C2, AKT1, AKT3, ALCAM, ALDH3A2, ALDOC, ALG12, ALG5, ALKBH7, ALMS1, ALS2, ALX4, AMFR, AMPH, ANAPC15, ANAPC2, ANGPT1, ANKFY1, ANKH, ANKLE2, ANKRD10, ANKRD39, ANKRD46, ANKRD50, ANKRD9, ANO10, ANXA11, ANXA2, ANXA8, ANXA8L1, AP2A1, AP3B1, AP3M1, AP3S1, AP4E1, AP5M1, APBA2, APCDD1, APEX1, APMAP, APOC3, APOO, APPL1, APRT, AQP9, AQR, ARAF, ARB2A, ARFGAP2, ARGLU1, ARHGAP1, ARHGAP23, ARHGAP28, ARHGAP32, ARHGAP42, ARHGAP6, ARHGDIA, ARHGEF12, ARHGEF26, ARHGEF40, ARHGEF5, ARHGEF7, ARIH1, ARL15, ARL6IP5, ARL6IP6, ARLN, ARMCX5, ARNT, ARPP19, ARSD, ASAP3, ASF1B, ASPH, ASPSCR1, ATF5, ATG16L2, ATM, ATOH8, ATOSA, ATP13A1, ATP1B1, ATP1B3, ATP2B4, ATP2C1, ATP5F1A, ATP5F1B, ATP5F1C, ATP5F1D, ATP5MC1, ATP5MC2, ATP5MC3, ATP5MF, ATP5MJ, ATP5MK, ATP5PB, ATP5PD, ATP5PF, ATP6AP1, ATP6V0D1, ATP6V0E1, ATP6V0E2, ATP6V1A, ATP6V1F, ATP7B, ATP9A, ATP9B, ATPAF1, ATR, ATRAID, AURKAIP1, AXIN2, B2M, B3GLCT, B3GNT5, B3GNT9, B4GALNT1, B4GALT5, B4GALT6, B9D1, BAALC, BACE1, BAG1, BANF1, BAP1, BATF, BBOX1, BCAP31, BCKDK, BCL2L11, BCL9L, BDH1, BECN1, BEND3, BEST1, BHLHE40, BICC1, BICD2, BIN1, BLCAP, BLM, BLMH, BLOC1S6, BLTP2, BMF, BMP1, BNIP3, BNIP3L, BOLA3, BPNT2, BRAT1, BRCA1, BRCC3, BRD7, BRI3BP, BRIP1, BRK1, BRSK2, BRWD1, BRWD3, BSG, BTBD1, BTBD10, BTBD7, BTF3, BTG3, BTN2A1, BTN3A1, BUD23, BZW1, C12orf57, C1GALT1C1, C1QBP, C1QL1, C1R, C1RL, C1S, C1orf198, C21orf91, C2CD3, C5AR2, C5orf15, C6, C6orf89, CA9, CABIN1, CABLES2, CACNA1C, CACNB4, CACYBP, CADM3, CADPS2, CALD1, CALM1, CALR, CAMK4, CAND1, CANX, CAPN1, CAPN2, CAPN5, CAPNS1, CAPRIN1, CAPZA1, CAPZB, CARD6, CARS2, CASD1, CASP1, CASP2, CASP7, CAT, CAV1, CAV2, CAVIN1, CAVIN3, CBFB, CC2D1A, CCAR1, CCDC102B, CCDC14, CCDC187, CCDC47, CCDC57, CCDC85A, CCDC85B, CCDC93, CCDC9B, CCHCR1, CCN4, CCN5, CCNE1, CCNE2, CCNL1, CCNL2, CCS, CCT2, CCT3, CCT7, CD109, CD151, CD24, CD276, CD302, CD36, CD59, CD81, CD82, CD83, CD99, CD99L2, CDC37, CDC42, CDC7, CDCA7L, CDH11, CDH13, CDH18, CDH3, CDH6, CDIPT, CDK11B, CDK5R1, CDK6, CDR2L, CEMIP2, CEP131, CEP250, CEP295, CEP78, CERK, CERS6, CES2, CETN2, CFAP97, CFL1, CHAF1A, CHCHD1, CHCHD10, CHCHD2, CHCHD3, CHD4, CHD7, CHD8, CHD9, CHI3L1, CHID1, CHLSN, CHPF2, CHRNA5, CHST1, CHST12, CHST14, CHST2, CHSY1, CHSY3, CHUK, CHURC1, CIAO2A, CIDEC, CISD3, CKAP4, CLASP1, CLCN3, CLCNKA, CLK1, CLK2, CLMN, CLMP, CLN5, CLN6, CLOCK, CLPTM1, CLPTM1L, CLPX, CLSPN, CLTC, CLUH, CLYBL, CMBL, CMPK2, CMTM4, CMTM6, CNDP2, CNNM3, CNOT11, CNP, CNPY4, COA4, COL12A1, COL16A1, COL18A1, COL1A1, COL1A2, COL23A1, COL3A1, COL4A1, COL4A2, COL5A1, COL5A2, COL5A3, COL6A1, COL6A2, COL7A1, COLGALT1, COMMD1, COMMD2, COMMD4, COMMD6, COMT, COPS6, COPS7A, COPS8, COPS9, COQ7, COQ9, COX11, COX4I1, COX5A, COX5B, COX6B1, COX6C, COX7A2, COX7B, COX7C, COX8A, COXFA4, CPD, CPE, CPNE3, CPNE7, CPOX, CPQ, CPS1, CPSF6, CPTP, CRABP2, CRACDL, CREB3L1, CREB3L2, CREBL2, CREBZF, CREG1, CRELD2, CRIP2, CRISPLD1, CRISPLD2, CRLF1, CROT, CRTAP, CRYAB, CRYL1, CS, CSAD, CSAG1, CSDE1, CSE1L, CSNK1A1, CSRP2, CSTB, CTBS, CTDSPL2, CTHRC1, CTNNB1, CTR9, CTSA, CTSB, CTSC, CTSD, CTSF, CTSL, CTSO, CTSZ, CTTN, CTTNBP2, CUL1, CUL4A, CUL4B, CUL5, CUX1, CWC15, CXCL12, CXCL16, CXXC1, CXXC5, CYB561, CYB561A3, CYB5R3, CYC1, CYCS, CYP19A1, CYP27C1, CYP2U1, CYP39A1, CYP4F22, CYP4V2, CYP7B1, CYREN, DACH1, DAD1, DAG1, DAGLA, DARS1, DAZAP1, DAZAP2, DBI, DBNL, DCAF6, DCAF8, DCBLD1, DCLK1, DCN, DCTPP1, DCXR, DDOST, DDR1, DDX17, DDX39B, DDX3X, DDX41, DDX49, DDX5, DDX54, DEAF1, DEGS1, DEPP1, DGCR2, DHCR7, DHFR, DHX29, DHX36, DHX57, DHX9, DIDO1, DIMT1, DIO2, DIPK1A, DIPK2A, DLAT, DLD, DLX3, DMAC2, DMAP1, DMXL2, DNA2, DNAAF5, DNAH1, DNAH7, DNAJA1, DNAJA2, DNAJB4, DNAJC10, DNAJC11, DNAJC15, DNAJC3, DNAJC4, DNM1L, DNM2, DNMT1, DOCK1, DOP1A, DPCD, DPP3, DPP4, DPP8, DPT, DPY19L1, DPY19L3, DPYSL3, DRAM1, DRC4, DROSHA, DSC3, DSEL, DSN1, DSP, DSTN, DTWD2, DUSP23, DUT, DYNC1I2, DYNC2I1, DYNC2I2, DZIP1L, EBPL, ECH1, ECHDC2, ECHS1, ECSIT, EDEM3, EDF1, EDIL3, EDRF1, EED, EEF1D, EEF2, EFCAB7, EFHD2, EFTUD2, EHD2, EI24, EID1, EIF1AX, EIF2A, EIF2AK2, EIF2AK4, EIF2B5, EIF2S1, EIF3A, EIF3D, EIF3G, EIF3K, EIF3L, EIF3M, EIF4A3, EIF4G1, EIF4G2, EIF4G3, EIF4H, EIF5B, ELMOD2, ELOB, ELOVL7, ELP4, EMC10, EMC3, EMC4, EMC7, EMILIN2, EML1, EMSY, EN1, ENAH, ENGASE, ENO1, ENOSF1, ENPP1, EOGT, EPB41L4A, EPHA3, EPHB6, EPHX1, EPM2AIP1, EPS8, ERAP1, ERCC3, ERCC6, ERCC6L, ERG, ERGIC2, ERGIC3, ERH, ERLIN1, ERLIN2, ERMP1, ERO1A, ESCO2, ESD, ESYT2, ETFA, EWSR1, EXOC4, EXOC7, EXT2, EXTL3, EZH2, F3, FABP5, FADS1, FADS2, FADS3, FAM111A, FAM111B, FAM120B, FAM162A, FAM168B, FAM180A, FAM199X, FAM234A, FAM3A, FAM50B, FAM81A, FANCA, FANCI, FARP1, FASN, FASTK, FASTKD1, FASTKD4, FAT1, FAT2, FAU, FBLN1, FBLN5, FBN1, FBXL17, FBXO21, FBXO3, FBXO32, FBXO33, FBXO44, FBXO9, FECH, FEN1, FERMT2, FH, FHIP1A, FHL3, FHOD1, FIBCD1, FIBP, FIGNL1, FITM2, FKBP5, FKBP7, FKBP8, FKBP9, FLII, FLNA, FN1, FN3KRP, FNDC10, FOCAD, FOXO1, FPR1, FRK, FRYL, FSCN1, FTH1, FTL, FTO, FUBP1, FUCA1, FUNDC2, FURIN, FUS, FUT8, FXN, FZD1, FZD6, FZD8, G6PD, GAA, GABRE, GALNT11, GANAB, GAPDH, GAS1, GAS2L1, GAS6, GAS7, GASK1B, GBE1, GBF1, GCA, GCLC, GFM1, GFUS, GGT7, GHITM, GINM1, GINS1, GINS2, GJA1, GK5, GLB1, GLCCI1, GLCE, GLI3, GLI4, GLIPR1, GLO1, GLS, GLT8D1, GLUL, GM2A, GMNN, GMPS, GNB5, GNG11, GNPTAB, GNPTG, GNS, GOLGA8A, GOLGA8B, GOLGB1, GOLM1, GOLM2, GOPC, GOSR1, GPAA1, GPAM, GPAT4, GPC1, GPC2, GPC6, GPD2, GPHN, GPI, GPM6B, GPNMB, GPR108, GPR153, GPR155, GPR180, GPRC5C, GPRIN1, GPX4, GRHPR, GRIK2, GRINA, GRPEL1, GSDMD, GSTA1, GSTA4, GSTK1, GSTM4, GSTO1, GSTZ1, GTF2I, GTF3A, GTF3C1, GTF3C3, GUK1, GUSB, GYS1, HACD1, HACD3, HADH, HAGHL, HAT1, HAUS2, HCFC1, HCFC1R1, HCFC2, HCN2, HCN3, HDAC1, HDAC3, HDAC5, HDGFL2, HDGFL3, HDLBP, HEBP1, HECTD3, HECW2, HELLS, HERC1, HERC2, HES4, HEXB, HEXIM1, HFE, HGF, HIGD2A, HIP1, HIPK2, HIPK3, HK1, HLA-F, HLTF, HM13, HMCES, HMCN1, HMG20A, HMGB1, HMGCR, HMGCS1, HMOX1, HNRNPA1, HNRNPA3, HNRNPD, HNRNPDL, HNRNPF, HNRNPH1, HNRNPH2, HNRNPK, HNRNPL, HNRNPM, HNRNPR, HOOK3, HPGD, HPRT1, HPS1, HPS3, HS6ST1, HS6ST2, HSD17B10, HSD17B12, HSD17B4, HSDL2, HSP90AA1, HSP90B1, HSPA12A, HSPA1A, HSPA1B, HSPA8, HSPB1, HSPB8, HSPBP1, HSPD1, HSPE1, HSPG2, HSPH1, HTATSF1, HTRA1, HTRA3, HUWE1, ICA1, ICA1L, ICMT, ID1, ID2, ID3, IDE, IDH2, IDH3A, IDH3G, IDI1, IER3IP1, IER5L, IFI27, IFI44, IFI44L, IFI6, IFITM3, IFT122, IFT22, IFT25, IFT46, IFT57, IFT70A, IFT70B, IGF1R, IGFBP4, IGFBP7, IGSF3, IKZF1, IL13RA1, IL1R1, IL1R2, IL6R, IL6ST, ILDR2, ILF3, IMMT, IMP3, IMPA1, INAFM1, INAFM2, INF2, INHBB, INSIG1, INSYN2B, INTS10, INTS4, IP6K1, IPO8, IQCE, IQGAP1, IQSEC1, IREB2, ISCU, ISOC1, IST1, ITFG1, ITGA1, ITGA11, ITGA3, ITGA5, ITGAV, ITGB1, ITGB3BP, ITGB5, ITM2B, ITPA, ITPR3, IVNS1ABP, IWS1, JADE2, JAKMIP3, JAZF1, JKAMP, JMJD8, JPH2, JRK, KANK2, KAT2A, KBTBD2, KBTBD4, KBTBD6, KBTBD7, KCNJ15, KCNMA1, KCTD12, KDELR1, KDELR2, KDR, KGD4, KHDC4, KHDRBS3, KIAA0232, KIAA0930, KIAA1143, KIAA1549, KIF3A, KIF9, KIRREL1, KLF12, KLHL20, KLHL4, KMT2A, KMT2C, KMT2E, KNTC1, KPNA3, KRT10, KRT14, KRT16, KRT18, KRT2, KRT5, KRT6A, KRT6B, KRT8, KRT81, KTN1, KYAT3, L1CAM, L3MBTL3, LAMA5, LAMB1, LAMB2, LAMC1, LAMP1, LAMP2, LAMTOR1, LAMTOR2, LAMTOR4, LAMTOR5, LANCL2, LAPTM5, LARP7, LATS2, LBR, LDHA, LDLRAD3, LDLRAP1, LEF1, LENG8, LFNG, LGR4, LGR6, LIG1, LIMK2, LINC02798, LIPA, LIPG, LMAN1, LMAN2, LMBRD1, LMCD1, LMNA, LMO3, LNPEP, LNPK, LONP2, LOXL2, LPCAT3, LRATD1, LRBA, LRFN1, LRFN3, LRMDA, LRP1, LRP10, LRP3, LRP5, LRP8, LRPAP1, LRRC20, LRRC39, LRRC41, LRRC45, LRRC8C, LRRCC1, LRRFIP1, LRRK1, LRRK2, LSP1, LTBP2, LTBR, LUC7L, LUC7L2, LUC7L3, LUM, LUZP2, LY6K, LYN, LYSMD3, LYSMD4, LZIC, MAFB, MAGEA12, MAGEA3, MAGEA6, MAGEC1, MAGI1, MAN1A2, MAN2A2, MAN2C1, MANSC1, MAOA, MAP1A, MAP3K2, MAP3K3, MAP3K6, MAPDA, MAPK1, MAPK1IP1L, MAPK3, MAPK6, MAPK8IP3, MARCHF6, MARCHF7, MAST3, MATCAP1, MBD4, MBOAT7, MBTPS1, MBTPS2, MCAM, MCCC2, MCM2, MCM3, MCM3AP, MCM4, MCM5, MCM6, MCM7, MCRIP2, MCTS1, MDH1, MDH2, MDM2, MED28, MED31, MED4, MEGF8, MEIS1, MEIS2, MEN1, MESD, METAP2, METRN, MFAP1, MFGE8, MFN2, MFSD1, MFSD11, MFSD6, MGAT4A, MGAT4B, MGP, MGST2, MGST3, MICAL2, MICALL2, MICOS13, MIEF2, MIER3, MINDY2, MKI67, MLEC, MME, MMP14, MMP2, MMP24OS, MMP28, MMP7, MN1, MNS1, MOB1A, MOCS2, MORF4L1, MORF4L2, MORN2, MPC2, MPDU1, MPHOSPH8, MPP1, MPPED2, MPZL1, MRE11, MRFAP1, MRI1, MRPL11, MRPL19, MRPL21, MRPL27, MRPL30, MRPL34, MRPL35, MRPL4, MRPL48, MRPS11, MRPS12, MRPS14, MRPS22, MRPS25, MRPS33, MRPS5, MRPS7, MRPS9, MRS2, MRTFB, MSH2, MSH3, MSH6, MSI2, MSMO1, MSN, MSRB1, MSRB2, MSRB3, MSX1, MT-ATP6, MT-CO1, MT-CO2, MT-CO3, MT-CYB, MT-ND1, MT-ND2, MT-ND3, MT-ND4, MT-ND5, MT-ND6, MTCH2, MTF2, MTFR1L, MTHFD1, MTIF3, MTLN, MTPN, MTREX, MVK, MXD4, MYBPH, MYCBP2, MYDGF, MYH9, MYL12B, MYL9, MYLK, MYO18A, MYO1D, MYO5A, MYT1, MZT2A, MZT2B, NAA38, NAB1, NACA, NACC2, NADK2, NADSYN1, NAGPA, NAPA, NAPEPLD, NASP, NAT10, NAV1, NCAPD3, NCBP1, NCDN, NCKIPSD, NCLN, NCOA4, NCSTN, NDC1, NDNF, NDRG1, NDRG3, NDST1, NDST4, NDUFA1, NDUFA10, NDUFA12, NDUFA3, NDUFA5, NDUFA6, NDUFA8, NDUFA9, NDUFAF1, NDUFB10, NDUFB2, NDUFB3, NDUFB4, NDUFB7, NDUFS2, NDUFS3, NDUFS4, NDUFS5, NDUFS6, NDUFS7, NDUFS8, NDUFV1, NEBL, NEFL, NEK4, NEK9, NFKBIA, NGLY1, NHERF1, NHLRC2, NID1, NIN, NIPAL2, NKD1, NKIRAS2, NKTR, NLGN2, NMB, NME4, NNMT, NNT, NOL3, NOMO1, NOMO2, NONO, NOTUM, NPAT, NPC2, NPHP4, NPNT, NPR3, NPTN, NQO1, NR2C1, NR2F6, NR3C2, NRAS, NRBP1, NRCAM, NREP, NSA2, NSD1, NT5DC1, NTNG1, NTRK2, NUCB1, NUDC, NUDT15, NUDT22, NUDT3, NUMA1, NUMBL, NUP205, NUP58, NXPE3, NXT1, NXT2, OAS3, OAZ1, OAZ2, OBSL1, OCIAD1, OGDH, OGFOD3, OLA1, OLFML2A, OLFML2B, OLFML3, OPLAH, OS9, OSBPL5, OSTC, OTOGL, OTUB1, OXA1L, OXCT1, P3H1, P4HA1, P4HA2, P4HB, PABIR2, PAFAH1B1, PAFAH1B2, PALLD, PAM, PANK4, PANX1, PAPLN, PAPPA, PAPSS1, PAQR4, PARK7, PARM1, PARP4, PARVA, PASK, PATJ, PAXIP1, PC, PCDH18, PCDH7, PCDH9, PCDHB11, PCDHGC3, PCGF3, PCGF5, PCNA, PCNT, PCSK5, PCSK7, PCSK9, PCTP, PCYOX1, PCYOX1L, PDCD6IP, PDCD7, PDCL, PDCL3, PDE10A, PDE3A, PDE4A, PDE4DIP, PDE5A, PDE7B, PDGFRA, PDGFRB, PDHA1, PDIA3, PDIA4, PDK1, PDK3, PDLIM4, PDPN, PDS5B, PEBP1, PEDS1, PEG10, PELI3, PELO, PEPD, PER1, PER3, PEX1, PEX11A, PEX11B, PEX2, PFKL, PFN1, PFN2, PGAM1, PGAP3, PGAP4, PGD, PGK1, PGM1, PGRMC1, PHB1, PHB2, PHF10, PHF11, PHF13, PHKB, PHLDA3, PHLDB1, PHRF1, PI15, PI4K2B, PI4KA, PIAS1, PIEZO1, PIGB, PIGN, PIGQ, PIGS, PIGT, PIGU, PIK3C3, PIK3R1, PIK3R4, PIP5K1C, PITPNA, PITX2, PJA2, PKD2, PKDCC, PKM, PKNOX1, PKNOX2, PKP1, PLA2G12A, PLA2G4A, PLA2R1, PLCB3, PLCG1, PLCL2, PLCXD3, PLD3, PLD5, PLEC, PLEKHA1, PLEKHA3, PLEKHG4B, PLEKHG5, PLIN2, PLOD1, PLOD2, PLP1, PLPP1, PLPP4, PLSCR4, PLXDC1, PLXDC2, PLXNA3, PLXNB1, PLXNB2, PLXND1, PMEPA1, PML, PMPCB, PNISR, PNN, PNPLA6, POFUT2, POFUT4, POGLUT2, POGLUT3, POLA1, POLD1, POLD2, POLD3, POLE, POLG, POLR2B, POLR2E, POLR2F, POLR2I, POLR2L, POMGNT1, POMK, POMP, POP1, POP4, PORCN, POSTN, POU2F1, PPA2, PPARGC1B, PPDPF, PPFIA4, PPIB, PPIC, PPIG, PPIP5K2, PPL, PPM1L, PPP1R14B, PPP2R1A, PPP2R1B, PPP6R2, PPT1, PPWD1, PRAME, PRCC, PRDM5, PRDX1, PRDX2, PRDX4, PRDX5, PRKAR1A, PRKCD, PRMT2IP, PRP4K, PRPF19, PRPF38A, PRPF40A, PRPF8, PRPS2, PRRC1, PRRG4, PRRX1, PRSS23, PRTG, PRUNE2, PSAP, PSD4, PSMA3, PSMA4, PSMB4, PSMC2, PSMD3, PSMD6, PSPC1, PTGER2, PTGES2, PTGFR, PTGFRN, PTGR3, PTGS1, PTK7, PTMA, PTMS, PTN, PTPRA, PTPRB, PTPRD, PTPRK, PTPRM, PTPRO, PTPRU, PUS7, PWWP3A, PXMP4, PYGO1, QARS1, RAB11A, RAB1B, RAB27B, RAB2A, RAB31, RAB34, RAB3IP, RAB4A, RAB7A, RAB8B, RABEP2, RABGAP1L, RAC1, RACK1, RAD51D, RAD54L, RADX, RAMP1, RANBP2, RANBP3L, RAP1GAP, RASA3, RASSF7, RB1, RBBP4, RBBP6, RBBP7, RBFA, RBIS, RBL1, RBL2, RBM12, RBM23, RBM25, RBM26, RBM3, RBM33, RBM4, RBM45, RBM5, RBM7, RBM8A, RBMX, RBP4, RBX1, RCAN3, RCBTB1, RCN2, RCN3, RDH10, RECK, RECQL, REEP1, REEP5, REEP6, REPIN1, REPS2, RER1, RERG, RFC3, RFC5, RFX7, RFXAP, RGCC, RHBDD2, RHBDF1, RHBDL3, RHOA, RHOD, RHOG, RHOT2, RIBC2, RIF1, RMDN1, RNASEH2B, RNF11, RNF128, RNF145, RNF20, RNF220, RNF40, RNF6, RNPC3, RNPS1, ROBO1, ROS1, RPA1, RPL10, RPL10A, RPL11, RPL12, RPL13, RPL13A, RPL14, RPL15, RPL18, RPL18A, RPL19, RPL21, RPL22, RPL23, RPL24, RPL27, RPL27A, RPL28, RPL29, RPL3, RPL31, RPL32, RPL34, RPL35, RPL35A, RPL36, RPL36A, RPL36AL, RPL37, RPL37A, RPL38, RPL39, RPL4, RPL41, RPL5, RPL6, RPL7, RPL7A, RPL8, RPL9, RPLP0, RPLP1, RPLP2, RPN1, RPN2, RPP25, RPS11, RPS13, RPS14, RPS15, RPS16, RPS17, RPS18, RPS19, RPS2, RPS20, RPS21, RPS23, RPS24, RPS27, RPS27L, RPS28, RPS3, RPS3A, RPS4X, RPS5, RPS6, RPS6KA1, RPS6KA3, RPS7, RPS8, RPS9, RPSA, RRAD, RRAGA, RRM1, RRM2, RRP1B, RSRC1, RSRP1, RTF1, RTL8C, RTN1, RTN4RL1, RUFY1, RUNX3, RUSC1, RUSF1, S100A16, S100A2, S100A3, S100A4, S100A6, SACK1H, SAFB, SAMD1, SAMD11, SAMHD1, SAP18, SARAF, SAT1, SATB1, SBSPON, SC5D, SCAF11, SCAMP2, SCAMP3, SCAP, SCARA5, SCARB2, SCD, SCD5, SCFD2, SCG5, SCML1, SCNN1A, SCOC, SCP2, SCPEP1, SDC2, SDC3, SDF4, SDHA, SDHB, SDHC, SDHD, SEC11A, SEC11C, SEC14L2, SEC24C, SEC31B, SEC61B, SECISBP2L, SECTM1, SELENOF, SELENOP, SELENOT, SELPLG, SEMA3C, SEMA4B, SEMA4D, SEMA4F, SEMA5A, SEPTIN2, SEPTIN7, SEPTIN8, SERBP1, SERF2, SERINC3, SERPINB5, SERPINH1, SESTD1, SF3A1, SF3B1, SF3B2, SF3B3, SFPQ, SFRP1, SFRP2, SFSWAP, SFXN1, SGCE, SH3BGRL, SH3BGRL3, SH3D19, SHISAL1, SHLD2, SHMT1, SIDT2, SIGMAR1, SIMC1, SIN3A, SIRPA, SIVA1, SKI, SKIC3, SKIC8, SKP1, SKP2, SLBP, SLC10A3, SLC12A9, SLC16A3, SLC16A9, SLC1A3, SLC22A23, SLC23A2, SLC25A11, SLC25A12, SLC25A15, SLC25A23, SLC25A3, SLC25A30, SLC25A36, SLC25A39, SLC25A4, SLC25A46, SLC25A5, SLC26A6, SLC27A1, SLC27A3, SLC2A13, SLC2A5, SLC30A5, SLC35A4, SLC35A5, SLC35B4, SLC36A4, SLC37A2, SLC39A13, SLC39A8, SLC44A1, SLC44A2, SLC47A2, SLC4A2, SLC4A3, SLC5A3, SLC66A2, SLC67A1, SLC6A6, SLC71A2, SLC9A6, SLC9D1, SLCO2A1, SLCO3A1, SLF2, SLIRP, SLITRK3, SLITRK6, SMAD5, SMARCA4, SMARCA5, SMC1A, SMCHD1, SMDT1, SMG1, SMPD1, SMPD4, SNAP23, SNAP29, SNAPIN, SNN, SNRNP200, SNRNP48, SNRNP70, SNRPD3, SNTB2, SNX1, SNX10, SNX12, SNX18, SNX19, SNX22, SNX3, SNX33, SOAT1, SOD1, SON, SORBS2, SORT1, SOX18, SOX2, SOX5, SP3, SPANXD, SPARC, SPART, SPAST, SPATA6, SPCS1, SPCS2, SPCS3, SPG11, SPG21, SPG7, SPIN1, SPIN4, SPOCD1, SPOCK3, SPPL2A, SPPL2B, SPTSSA, SRD5A1, SREBF1, SREK1, SREK1IP1, SRP14, SRPRB, SRRM1, SRRM2, SRRM3, SRRT, SRSF1, SRSF10, SRSF11, SRSF2, SRSF4, SRSF6, SRSF7, SRSF9, SSBP2, SSH3, SSR1, SSR2, ST13, STAC2, STARD10, STARD7, STARD9, STAT1, STEAP3, STEAP4, STMP1, STOX1, STRA6, STRADA, STRAP, STT3B, STUB1, STX17, SUB1, SUCLA2, SUCLG2, SUFU, SULF1, SULF2, SUMF2, SUMO3, SUN1, SUSD5, SVEP1, SYF2, SYNE1, SYNE2, SYNJ1, SYNJ2BP, SYNM, SYPL1, SYT12, SYT7, SYTL2, TACSTD2, TAF6L, TAGLN, TAGLN2, TANGO2, TARBP1, TARDBP, TBC1D1, TBC1D2B, TBC1D5, TBC1D8, TBC1D8B, TBC1D9B, TBCA, TBX18, TBXAS1, TCEAL4, TCERG1, TCF12, TCF25, TCF4, TCFL5, TCTN2, TCTN3, TDG, TECR, TELO2, TENM2, TENT5A, TENT5B, TERF1, TET1, TEX261, TEX264, TFCP2L1, TFDP1, TFPI2, TFR2, TFRC, TGFB1, TGFBI, THADA, THBS1, THEM6, THOC2, THOP1, TIA1, TICRR, TIMM13, TIMM17B, TIMM21, TIMM8B, TIMP1, TIMP2, TIMP4, TINAGL1, TIPIN, TKT, TLE2, TLE5, TLL1, TLR3, TLR6, TM2D1, TM2D3, TM7SF3, TM9SF2, TM9SF3, TM9SF4, TMCO1, TMED10, TMED2, TMED3, TMED8, TMED9, TMEM100, TMEM106B, TMEM106C, TMEM109, TMEM115, TMEM119, TMEM123, TMEM127, TMEM132D, TMEM135, TMEM144, TMEM147, TMEM14A, TMEM161B, TMEM165, TMEM167A, TMEM170B, TMEM179B, TMEM183A, TMEM184C, TMEM192, TMEM201, TMEM231, TMEM245, TMEM248, TMEM258, TMEM259, TMEM47, TMEM50B, TMEM59, TMEM63B, TMEM64, TMEM87A, TMEM87B, TMEM8B, TMEM94, TMEM97, TMEM9B, TMTC4, TMX1, TMX3, TMX4, TNFRSF1A, TNFRSF21, TNS2, TNS3, TOB1, TOMM40, TOMM40L, TONSL, TOP2B, TOR1AIP1, TP53BP1, TP53INP1, TP53INP2, TP73, TPGS1, TPI1, TPM1, TPM4, TPP1, TPP2, TPPP, TPR, TPST2, TPT1, TRA2A, TRA2B, TRAK2, TRAPPC6A, TRIM28, TRIM29, TRIM37, TRIP11, TRIP6, TRMT1L, TRNP1, TRPM7, TRRAP, TSG101, TSHZ1, TSKU, TSLIG3B, TSN, TSPAN3, TSPAN6, TSPO, TSPYL1, TTC12, TTC19, TTC3, TTC38, TTPAL, TTYH3, TUB, TUBB4B, TUBGCP3, TUBGCP4, TUBGCP6, TUFM, TUSC3, TWIST1, TWSG1, TXN, TXN2, TXNDC16, TXNL4A, TYMS, U2AF2, U2SURP, UAP1L1, UBA52, UBAC2, UBAP1L, UBAP2L, UBE2Q2, UBE3C, UBE4A, UBL5, UBR1, UBR3, UBR7, UBXN4, UFC1, UGDH, UGGT2, UGP2, UGT1A7, ULK2, ULK3, UNC45A, UNC50, UNC93B1, UNG, UNKL, UQCRB, UQCRC1, UQCRC2, UQCRFS1, UQCRH, UQCRHL, URGCP, USP12, USP14, USP19, USP2, USP35, USP48, USP8, UTP11, UTP14A, UTP20, UXS1, UXT, VAMP1, VAMP3, VANGL1, VAPA, VAPB, VASN, VCP, VDAC1, VIPR1, VMA21, VMA22, VPS13C, VPS18, VPS26B, VPS36, VPS9D1, VSTM2L, VWA8, WASHC4, WBP11, WDR1, WDR11, WDR19, WDR33, WDR41, WDR6, WDR70, WDR76, WDR82, WDR90, WDR91, WFS1, WIPF1, WNT5B, WWOX, XPO4, XRCC5, XRN1, XXYLT1, YEATS2, YIF1B, YTHDC2, YTHDF3, YWHAB, YWHAE, YY1, ZBED5, ZBTB16, ZBTB40, ZBTB44, ZBTB45, ZC3H12A, ZC3H13, ZC3H14, ZC3HAV1, ZDHHC1, ZDHHC13, ZDHHC17, ZDHHC20, ZDHHC6, ZFHX4, ZFYVE19, ZHX3, ZKSCAN1, ZMIZ1, ZMYM2, ZNF117, ZNF207, ZNF236, ZNF248, ZNF282, ZNF326, ZNF33A, ZNF33B, ZNF367, ZNF385B, ZNF395, ZNF444, ZNF45, ZNF469, ZNF503, ZNF516, ZNF580, ZNF618, ZNF664, ZNF672, ZNF675, ZNF692, ZNF711, ZNF746, ZNF771, ZNF785, ZNF792, ZNF862, ZNF91, ZNG1A, ZRANB2, ZSCAN25, ZSCAN31, ZSWIM1, ZW10, ZWILCH, ZWINT
Column: elife-103321-supp2.xlsx-Sheet1-Unnamed_1

Paper: PMC12352869 (part 2 of 4)
